Paper: PMC10600173
Source: Rummagene, which extracts columns of genes from supplementary tables. Genes are given as human symbols even where the study used another organism, and not in the table's order.

Column: 41467_2023_42545_MOESM4_ESM.xlsx-Figure_1-Figure_1f_qRT-PCR_validation_of_10_differentially_expressed_genes
Caption: Source Data
Genes (10): UBA7, IFI27, LPAR6, CXCL11, IRF1, GBP2, TRIM14, OGFR, CCRL2, BATF2
